Paper: PMC11619039 (part 2 of 2)
Gene lists read by software from the paper's tables and supplementary files (Rummagene). Names were converted to human gene symbols, whatever the organism studied; row order is not kept.

Column: IRNF_A_2435487_SM2965.xlsx-Supplementary_Table_2-Supplementary_Table_2_List_of_fibrosis-related_DEGs
Genes (1204): A1CF, ABAT, ABCC2, ABCG2, ABHD10, ABHD6, ACAA1, ACAA2, ACAD8, ACADL, ACADM, ACADSB, ACAT1, ACE2, ACO1, ACOT13, ACOT7, ACOX2, ACP6, ACSF2, ACSL1, ACSL4, ACSL5, ACSM3, ACSM5, ACSS3, ACTN1, ADA, ADA2, ADAMDEC1, ADAMTS1, ADAP2, ADCY7, ADGRE2, ADGRF5, ADH5, ADH6, ADI1, ADORA3, ADRA2A, ADRB2, AEBP1, AFG3L2, AFM, AGMAT, AGR2, AGT, AGXT, AHCY, AHR, AIF1, AIFM1, AIM2, AKAP12, AKR1C3, AKR7A2, AKR7A3, ALAD, ALB, ALDH1B1, ALDH1L1, ALDH2, ALDH3A2, ALDH4A1, ALDH5A1, ALDH6A1, ALDH7A1, ALDH8A1, ALDOB, ALOX5, ALOX5AP, AMN, AMT, ANGPTL3, ANK2, ANK3, ANKRD36, ANKRD36B, ANKRD46, ANXA1, ANXA2, ANXA3, ANXA9, AOAH, AOX1, AP1M2, AP1S2, APOBEC3B, APOBEC3G, APOC1, APOC3, APOH, APOL1, APOL3, APOL6, APOM, APOO, AQP1, AQP2, AQP3, ARG2, ARHGAP24, ARHGAP25, ARHGAP45, ARHGDIB, ARHGEF6, ARL4C, ARPC1B, ARPC3, ARRB2, ARSF, ARSL, ASAP1, ASB13, ASB9, ASL, ASNS, ASPA, ASPN, ASS1, ATF3, ATP1B1, ATP6V0A4, ATP6V0E2, ATXN7L1, AUH, AXL, AZGP1, B2M, BASP1, BATF, BAZ1A, BBOX1, BCHE, BCKDHB, BCL11B, BCL2A1, BDH1, BDH2, BEND5, BHLHE41, BHMT, BHMT2, BID, BIN2, BIRC3, BNIP3, BPHL, BST2, BTD, BTG2, BTK, BTN3A1, BTN3A2, BTN3A3, C11orf71, C1QA, C1QB, C1R, C1RL, C1S, C1orf115, C2, C2CD2, C3, C3AR1, C5, C5AR1, C6, CA12, CA2, CA4, CALB1, CALHM2, CALML3, CALML4, CAMK2N1, CAPN3, CASP1, CASP4, CAV1, CCL11, CCL18, CCL19, CCL2, CCL20, CCL21, CCL4, CCL5, CCL8, CCN1, CCNB1IP1, CCND2, CCR2, CCR5, CCR7, CCRL2, CCT6B, CD14, CD163, CD180, CD1C, CD1D, CD2, CD247, CD27, CD300A, CD33, CD37, CD38, CD3D, CD3G, CD40, CD44, CD48, CD52, CD53, CD55, CD69, CD72, CD74, CD79A, CD86, CD8A, CD93, CD96, CDC25B, CDC7, CDH3, CDHR2, CDHR5, CEBPB, CEL, CELF2, CEMIP2, CES2, CES3, CFD, CFH, CH25H, CHI3L2, CHRDL1, CHST11, CHST15, CHSY1, CISD1, CKLF, CKMT2, CLC, CLCN5, CLCNKB, CLDN1, CLDN10, CLDN16, CLDN8, CLEC10A, CLEC2B, CLEC2D, CLEC4A, CLEC7A, CLIC2, CLU, CNPY3, COBL, COL15A1, COL16A1, COL1A2, COL3A1, COL4A1, COL4A2, COL5A1, COL6A3, COLEC11, COQ3, COQ6, CORO1A, COX7B, CP, CPA3, CPN2, CPT2, CRADD, CRAT, CRHBP, CRIP1, CRIP2, CRLF3, CRTAM, CRYAA, CRYL1, CRYM, CSDC2, CSF1R, CSF2RB, CSK, CST6, CST7, CSTA, CTH, CTSG, CTSS, CUBN, CWH43, CX3CR1, CXCL1, CXCL10, CXCL11, CXCL13, CXCL14, CXCL2, CXCL6, CXCL9, CXCR4, CXCR6, CYB5A, CYBB, CYBC1, CYC1, CYFIP2, CYP17A1, CYP27B1, CYP2B6, CYP2J2, CYP39A1, CYP3A4, CYP46A1, CYP4A11, CYP4F2, CYP4F3, CYRIA, CYTIP, DAO, DAPP1, DBF4, DCK, DCXR, DDAH1, DDB2, DDC, DDN, DDO, DDX10, DDX60, DECR2, DEF6, DEFB1, DENND2D, DEPP1, DHRS11, DHRS9, DHTKD1, DIO1, DIP2C, DLAT, DLST, DNAJC12, DNAJC22, DNAJC6, DNMT3L, DOCK10, DOCK2, DOK2, DPEP1, DPEP2, DPP4, DPYS, DUSP1, DUSP2, DUSP5, DUSP6, DUSP9, ECH1, ECHDC3, ECHS1, EDN1, EFHD1, EGF, EGR1, EGR2, EGR3, EHHADH, ELF3, ELF4, ELF5, ELMO1, EMCN, EMP3, ENDOG, ENO2, ENPEP, ENTPD1, ENTPD5, EPB41L3, EPHX2, ERAP2, ESPL1, ESRRG, ETFA, ETFB, ETFDH, ETNK2, EVI2A, EVI2B, EVL, EZH2, F13A1, FABP1, FABP3, FAH, FAM149A, FAM50B, FAP, FAR2, FAS, FBN1, FBP1, FBXO21, FCER1G, FCGR2A, FCGR2B, FCGR2C, FCGR3B, FCHSD2, FCMR, FCN1, FCN3, FDX1, FECH, FGB, FGF1, FGF9, FGG, FGGY, FGR, FH, FHIT, FHL2, FHOD3, FKBP11, FLNA, FMO1, FMO4, FMO5, FN1, FOLH1, FOLR1, FOLR2, FOS, FOXI1, FPR1, FPR3, FTCD, FUT6, FXYD5, FYB1, FZD2, G0S2, G6PC1, GABRP, GAL3ST1, GAMT, GAS2, GATD3, GATM, GBA3, GBP1, GBP2, GC, GCAT, GCDH, GCHFR, GDPD3, GEM, GGH, GGTLC1, GHITM, GHR, GIMAP4, GIMAP6, GIPC2, GJA1, GJB1, GK, GK3, GLB1L, GLDC, GLIPR1, GLRX5, GLUD1, GLUD2, GLUL, GLYAT, GMFG, GNAI2, GNLY, GOT1, GPC3, GPC5, GPD1, GPD1L, GPHN, GPR137B, GPR171, GPR18, GPR183, GPR65, GPRC5A, GPX3, GRAMD1B, GRAMD1C, GRB14, GRHPR, GRPEL1, GSTA1, GSTA3, GSTM3, GSTZ1, GZMA, GZMB, GZMH, GZMK, H1-2, H2BC12, H2BC5, HADH, HAGH, HAO2, HAVCR1, HCK, HCLS1, HDHD3, HGD, HHEX, HIBCH, HLA-B, HLA-C, HLA-DMA, HLA-DMB, HLA-DOB, HLA-DPA1, HLA-DPB1, HLA-DQA1, HLA-DQB1, HLA-DRA, HLA-E, HLA-F, HLA-G, HMGCL, HMGCS2, HOPX, HPD, HPGD, HPGDS, HPN, HPSE, HRG, HRH1, HS3ST2, HSD11B2, HSD17B14, HSD17B8, HSPA2, HSPA4L, HSPA6, HTR2B, HYAL1, ICAM1, ICAM2, IDH1, IDH2, IDO1, IER2, IER3, IER5, IFI16, IFI27, IFI35, IFI44, IFI44L, IFITM1, IFITM2, IFITM3, IFNAR2, IFNG, IFNGR1, IFT46, IGFBP6, IGSF6, IL10RA, IL13RA2, IL15RA, IL16, IL17RB, IL18RAP, IL1B, IL27RA, IL2RB, IL2RG, IL32, IL4R, IL7, IL7R, IMPA2, INHBA, INSR, IQGAP1, IRF1, IRF7, IRF8, IRF9, ISG15, ISG20, ISLR, ISOC2, ITGA3, ITGA4, ITGA5, ITGAL, ITGAM, ITGB2, ITK, ITM2C, IVD, JCHAIN, JPT1, JUN, JUNB, KBTBD11, KCNJ1, KCNJ15, KCNJ2, KCNK10, KCNK5, KCNN2, KCTD12, KHK, KL, KLF4, KLF6, KLK1, KLKB1, KLRB1, KLRD1, KMO, KNG1, KNTC1, KRT18, LAIR1, LAIR2, LAMC2, LAMP3, LAPTM5, LAX1, LCK, LCN2, LCP1, LCP2, LGALS1, LGALS2, LGALS3BP, LGALS9, LGSN, LHFPL2, LHFPL6, LIAS, LIF, LILRB1, LILRB2, LILRB3, LILRB5, LIME1, LIPG, LOXL1, LPCAT1, LPL, LPXN, LRP2, LRRC19, LRRC2, LSP1, LST1, LTB, LTF, LUM, LXN, LY6E, LY75, LY86, LY9, LY96, LYN, LYZ, MAB21L4, MACROD1, MAFB, MAFF, MAN1C1, MAN2B1, MAOA, MAP3K8, MAP4K1, MAP7, MAPKAP1, MAPT, MARCKS, MARCKSL1, MATCAP2, MCAM, MCAT, MCCC1, MCTP1, MCUB, METTL1, MGAM, MICAL1, MICAL2, MICB, MIPEP, MMD, MME, MMP7, MMP9, MMUT, MNDA, MOCS2, MOXD1, MPDZ, MPPED2, MPZL2, MRPL34, MRPL46, MRPS7, MS4A1, MS4A4A, MS4A6A, MSR1, MSRA, MTFR1, MTHFD2, MTTP, MUC1, MUC13, MX1, MX2, MYBL1, MYC, MYH8, MYL3, MYL9, MYO1F, MYOF, MYOM2, MYOZ2, NAIP, NAP1L2, NARS2, NBL1, NCF2, NCF4, NCKAP1L, NCOR2, NDUFC1, NDUFS1, NECAB2, NEDD4L, NELL1, NELL2, NET1, NFE2L3, NFKBIA, NFKBIE, NFS1, NHERF4, NIBAN1, NINJ2, NINL, NIPSNAP1, NKG7, NME5, NMI, NOX4, NPDC1, NPHS1, NPHS2, NPR3, NQO2, NR1I3, NR3C2, NUAK1, NUBPL, NUDT6, NXN, OAS1, OAS2, OGDHL, OGN, OLFML2B, OPLAH, OSMR, P2RX5, P2RY10, P2RY13, P2RY14, PACRG, PAIP2B, PARP12, PARP8, PBLD, PC, PCCB, PCK1, PCK2, PCLAF, PCOLCE2, PCP4, PCSK1N, PCTP, PCYOX1, PCYT2, PDK1, PDK2, PDLIM1, PDSS2, PDZD2, PDZK1, PDZK1IP1, PDZRN3, PEA15, PECAM1, PECR, PEPD, PEX7, PFKM, PFN1, PGAM2, PGGHG, PGPEP1, PGRMC1, PHB1, PHGDH, PHLDA2, PHYH, PIGH, PIK3C2G, PILRA, PIM2, PINK1, PIPOX, PKLR, PLA2G7, PLAAT4, PLAC8, PLAUR, PLCB4, PLCL1, PLD3, PLEK, PLEKHA5, PLEKHO1, PLEKHO2, PLG, PLK2, PLP2, PLPP2, PLPPR1, PLSCR1, PLTP, PLVAP, PMAIP1, PMEPA1, PMP22, PNOC, PNPLA3, PNPLA4, PNPO, POLD3, POLDIP2, PPARGC1A, PPP1R1A, PRC1, PRDM1, PRF1, PRKCB, PRKCH, PRKX, PRLR, PRODH2, PROM1, PROZ, PRSS3, PSAT1, PSMB10, PSMB8, PSMB9, PSTPIP2, PTAFR, PTGER3, PTGS2, PTH1R, PTP4A3, PTPN6, PTPRC, PTPRCAP, PTPRE, PTTG1, PTX3, PVALB, PVRIG, PXDN, PXMP2, PYCARD, PYGL, QDPR, QPCT, QPRT, RAB11FIP3, RAB11FIP5, RAB17, RAB27A, RAB31, RAB40B, RAC2, RALYL, RARRES1, RASA2, RASSF2, RBKS, RBP4, RCAN2, RCN1, REG1A, REN, RENBP, RGN, RGS1, RGS10, RGS13, RGS19, RGS2, RGS7, RHBDF2, RHBG, RHCG, RHOG, RHOH, RIDA, RIPOR2, RMND1, RNASE2, RNASE6, RNASET2, RND3, RNF125, RNF128, RNF186, ROGDI, RRAD, RRAGD, RRAS, RRAS2, RRM2, RSAD2, RTN1, RTP4, RUNDC3B, RUNX3, S100A11, S100A2, S100A4, S100A8, S100A9, SACS, SAMD9, SAMHD1, SAMSN1, SASH3, SCGB1D2, SCNN1B, SDC3, SDHC, SECTM1, SEL1L3, SELE, SELENBP1, SELL, SELP, SELPLG, SEPHS2, SERPINA3, SERPINA5, SERPINA6, SERPINB9, SERPINE1, SERPINF2, SERPING1, SERPINH1, SERPINI1, SETD3, SFN, SFXN1, SGK2, SH2B3, SH3BGR, SH3BGRL3, SH3GL2, SIDT1, SIGLEC1, SLA, SLAMF7, SLAMF8, SLC10A2, SLC12A1, SLC12A3, SLC12A6, SLC13A1, SLC13A2, SLC13A3, SLC15A3, SLC16A10, SLC16A7, SLC17A1, SLC17A3, SLC17A5, SLC19A2, SLC1A3, SLC22A11, SLC22A2, SLC22A4, SLC22A5, SLC22A6, SLC22A7, SLC22A8, SLC25A1, SLC25A10, SLC25A11, SLC25A20, SLC26A4, SLC27A2, SLC2A2, SLC2A3, SLC2A4RG, SLC2A5, SLC2A9, SLC34A1, SLC34A2, SLC37A4, SLC39A4, SLC3A1, SLC3A2, SLC43A3, SLC47A1, SLC4A1, SLC4A4, SLC5A12, SLC5A2, SLC67A1, SLC6A13, SLC7A7, SLC7A8, SLC7A9, SLCO2A1, SLFN12, SLIT2, SLPI, SNTA1, SOAT1, SORD, SOSTDC1, SOX9, SP110, SP140L, SPAG4, SPAG5, SPINK1, SPR, SRGN, SRPX, SS18L1, ST3GAL5, ST8SIA4, STAB1, STAT1, STAT4, STAU1, STC2, STEAP1, STEAP4, STK10, STK17B, STK26, SUCLA2, SUCLG1, SULF1, SULT1C2, SUOX, SYT11, TAC1, TACO1, TAGLN, TAGLN2, TAP1, TAPBPL, TARP, TBC1D13, TBC1D19, TBXAS1, TCF4, TCIRG1, TES, TFPI2, TGFBI, TGFBR3, THBD, THBS2, THNSL2, THY1, TIMP1, TIMP2, TKFC, TLN2, TLR1, TLR2, TLR4, TLR5, TLR7, TLR8, TM4SF5, TM6SF1, TM7SF2, TM7SF3, TMEM160, TMEM38B, TMEM45A, TMPRSS4, TMSB10, TNC, TNFAIP2, TNFAIP3, TNFAIP8, TNFRSF17, TNFRSF1B, TNFRSF21, TNNC1, TNNI1, TOM1L1, TOP2A, TOX3, TPBG, TPSAB1, TRAF3IP3, TRANK1, TRAPPC6A, TRAT1, TREH, TREM2, TRHDE, TRIM22, TRPM3, TSPAN12, TSPAN13, TSPAN7, TST, TUBA1A, TUBAL3, TUBB6, TYMP, TYROBP, TYRP1, UBE2C, UBE2L6, UBE2M, UCP2, UGCG, UGT2A3, UGT2B28, UMOD, UPB1, UPP1, USP2, VAV1, VAV3, VCAM1, VCAN, VEGFA, VIM, VNN2, VOPP1, VSIG4, VWF, WARS1, WFDC2, WIPF1, WT1, XAF1, XBP1, XCL1, XPNPEP2, ZEB2, ZFP36, ZGPAT, ZNF266, ZNF267, ZNF652, ZYX

Column: IRNF_A_2435487_SM2965.xlsx-Supplementary_Table_3-Unnamed_1
Genes (241): ACSL5, ACTN1, ADA, ADAMTS1, ADCY7, AHR, AIM2, ALOX5, APOL1, ARHGAP25, ARHGDIB, ARHGEF6, ARL4C, B2M, BCL11B, BCL2A1, BID, BIRC3, BTG2, BTN3A3, C1QA, C1QB, C3, C3AR1, CASP1, CASP4, CCL11, CCL19, CCL2, CCL21, CCL4, CCL5, CCR2, CCR7, CD14, CD1D, CD2, CD27, CD38, CD3G, CD40, CD44, CD53, CD69, CD74, CD8A, CDC25B, CDH3, CEBPB, CELF2, CHI3L2, CHST11, CLEC10A, CLEC4A, CLEC7A, CORO1A, CP, CRIP1, CSF1R, CSF2RB, CTSS, CX3CR1, CXCL1, CXCL10, CXCL6, CXCR4, CYBB, DOCK2, DUSP5, DUSP6, EGR1, EGR3, ELF4, ELMO1, EMP3, EVI2A, EVI2B, FCER1G, FCGR2A, FCGR2B, FCGR3B, FGB, FGG, FGR, FPR1, FXYD5, GBP1, GBP2, GMFG, GPR65, GZMA, GZMB, GZMH, GZMK, HCK, HCLS1, HLA-B, HLA-C, HLA-DMA, HLA-DPA1, HLA-DQA1, HLA-DQB1, HLA-DRA, HLA-E, HLA-F, HLA-G, ICAM1, IDO1, IER3, IFI16, IFI27, IFITM1, IFNAR2, IFNG, IFNGR1, IL10RA, IL16, IL1B, IL2RB, IL32, IL7, IL7R, INHBA, IRF1, IRF7, IRF8, IRF9, ITGA4, ITGAL, ITGAM, ITGB2, LAMP3, LAPTM5, LCK, LCN2, LCP1, LCP2, LGALS9, LILRB1, LILRB2, LST1, LTB, LTF, LY75, LY96, LYN, LYZ, MAN2B1, MARCKSL1, MICAL1, MMP7, MMP9, MNDA, MS4A6A, MSR1, MX1, MYBL1, MYC, MYO1F, NCF2, NCF4, NCKAP1L, NFKBIA, NKG7, PARP12, PEA15, PHLDA2, PIM2, PLAC8, PLAUR, PLEKHO1, PLEKHO2, PLSCR1, PMEPA1, PRF1, PRKCH, PSMB10, PSMB8, PSMB9, PTAFR, PTPN6, PTPRC, PTPRCAP, PTPRE, PYCARD, PYGL, QPCT, RAC2, RASSF2, RGS1, RGS10, RGS19, RNASE6, RNF125, RTN1, RUNX3, S100A8, S100A9, SAMD9, SAMHD1, SEL1L3, SELE, SELPLG, SERPINB9, SERPING1, SLAMF8, SLC15A3, SLC2A3, SLCO2A1, SOAT1, SOX9, SRGN, ST8SIA4, STAT1, STK10, STK17B, TAGLN, TAP1, TBXAS1, TCIRG1, TIMP1, TLR2, TLR7, TLR8, TMPRSS4, TMSB10, TNFAIP2, TNFAIP3, TNFAIP8, TNFRSF1B, TREM2, TRIM22, TYMP, TYROBP, UGCG, VAV1, VCAM1, VWF, WFDC2, XAF1, ZFP36

Column: IRNF_A_2435487_SM2965.xlsx-Supplementary_Table_5-Unnamed_1
Genes (158): ACP3, ACSM2A, ACSM2B, ACTB, ADGRF5, AFF3, ALDH1A2, ANKS1B, AOAH, ARHGAP15, ATP6V0D2, ATP6V1C2, ATRNL1, B2M, BCL11B, BMP6, BMPR1B, C7, CACNA2D3, CACNB4, CADPS2, CALD1, CASR, CD247, CD38, CD96, CDH6, CEACAM1, CELF2, CFH, CHRM3, CLDN10, CLIC5, CLNK, COL25A1, COL4A3, CUBN, DCC, DGKI, DLGAP1, DOCK2, DPP6, EBF1, EGF, EMCN, ENOX1, ERBB4, EYA4, F13A1, FBXW7, FCRL5, FLT1, FRMD4A, FTCD, GALNT17, GATA3, GP2, GPC5, GUCY1A2, HECW2, HIP1, HS6ST3, HSD11B2, HSPG2, IGFBP5, IKZF1, ITGA4, ITGA8, ITGB3, ITGB8, KIRREL3, KLHL13, KLHL3, KLRG2, LDB2, LRP2, LYN, MAGI2, MEIS2, MGAT4C, MYO1F, NEGR1, NPHS1, NPHS2, NTNG1, NTRK3, PACRG, PAPPA, PAPPA2, PDE1C, PDE3A, PDGFRA, PDGFRB, PDK1, PHACTR1, PIK3C2G, PIP5K1B, PLA2R1, PLCB1, PLCG2, PLPP1, PODXL, PRKCB, PTPRB, PTPRC, PTPRO, PTPRQ, RAMP3, RAPGEF4, RBFOX1, RCAN2, RHEX, RIPOR2, RIPOR3, ROBO1, SCNN1G, SEL1L3, SHANK3, SHOC1, SIM2, SLC12A1, SLC12A3, SLC13A3, SLC16A9, SLC22A6, SLC26A4, SLC26A7, SLC30A8, SLC34A1, SLC35F3, SLC4A4, SLC4A9, SLC6A13, SLC8A1, SLCO2A1, SLFN12L, SLIT3, SNTG1, ST6GALNAC3, SVEP1, TBXAS1, TEK, TENT5C, THEMIS, THSD4, TINAG, TMEM178B, TMEM52B, TOP6BL, TPM1, TRPM6, TRPM7, TSHZ2, TXNDC5, UGT2B7, UMOD, ZEB2, ZNF804B
